Paper: PMC12718719
Source: Rummagene, which extracts columns of genes from supplementary tables. Genes are given as human symbols even where the study used another organism, and not in the table's order.

Column: fgene-16-1674894.nxml-TABLE_2-miRNA
Genes (10): TMSB4Y SIGLEC11 GREM2 MFSD2A MYO10 SH3PXD2B PEG3 PTGDR2 FGF9 S1PR3
